Paper: PMC9043269
Gene lists read by software from the paper's tables and supplementary files (Rummagene). Names were converted to human gene symbols, whatever the organism studied; row order is not kept.

Column: ijgm-15-4357.nxml--Gene_Symbol
Caption: normal colonic tissue and COAD (Figure 13). Patient data for IHC are shown in **Table 4**  Clinical Baseline Features of Immunohistochemistry in Human Protein Atlas DatabaseVEGFASTAT3LDLRFYNOCRLCREB1ITCHMECP2RBBP7
Genes (9): CREB1, RBBP7, ITCH, STAT3, LDLR, VEGFA, MECP2, OCRL, FYN
